Gene lists read by software from the paper's tables and supplementary files (Rummagene). Names were converted to human gene symbols, whatever the organism studied; row order is not kept.

Genes (167): ACACB ACTR8 ANKRD12 ANKRD18B APC ARHGAP21 ARHGAP26 ARHGEF10 ARID3A ARPC4-TTLL3 ASXL2 ATG3 ATMIN BBIP1 BLTP1 BPTF BRD7 BUB1B C17orf75 CASP1 CASP8 CCAR1 CCDC174 CDK11A CEP152 CEP350 CFAP298 CHD2 CREBBP CRTC2 CWC27 CZIB DCLRE1C DENND4A DHTKD1 DICER1 DNAJC11 DNMBP DNMT1 DPY19L4 EIF2S2 EIF3C EIF5B EP300 EPB41 ERCC6L2 FAM204A FBXW7 FST FUOM GOLGA3 GOLGA8A GOLGA8B GON4L HAUS6 HDAC4 HIVEP2 HMGB2 HNRNPUL1 HOMER1 HSBP1L1 HTATSF1 ICE2 IFT38 ILF3 INCENP ITPRID2 IWS1 KIF21A KIF4A KMT2E KNTC1 LATS2 LCAT LCOR LEO1 LTV1 MAP3K21 MBIP MDC1 MEX3C MFAP1 MID1 MRTFB MYCBP2 MYO5A MYO9B NARS1 NBPF10 NBPF20 NCOR2 NFRKB NGDN NR1D2 NR3C1 NRIP1 NUCLEOLIN NVL ODF2 OPHN1 OXSM PARP10 PDZD2 PDZD8 PIK3C2A PKNOX1 PKP4 POGK POLR3GL PPIL3 PPP1R26 PPP1R7 PPP4R1 PRDM1 PRKCI PTCH1 RABEP1 RAD51B RAPGEF1 RBM33 RERE REV3L RIT1 RLF RNF168 RNF214 RREB1 S100A3 SENP5 SETD1A SH2D4A SIK3 SMC1A SNAP23 SPART SPEN STK4 STXBP3 SVIL TCAF1 TCOF1 TECPR1 THRAP3 TLN2 TMC5 TPM2 TRAPPC10 TRIM2 TSC22D2 TULP4 UBE2Q1 UTRN VPS45 VPS8 WDR70 WWC3 ZBED6 ZBTB38 ZC3H11A ZC3H18 ZC3H8 ZFP1 ZFX ZHX3 ZNF525 ZNF646 ZRANB1
Column: thnov09p3526s5.xlsx-Lv-GFP-FMRP-IP_VS_Lv-GFP-IgG-IP-gene_id
Caption: Supplementary table 7  Click here for additional data file

Genes (166): ACACB ACTR8 ANKRD12 ANKRD18B APC ARHGAP21 ARHGAP26 ARHGEF10 ARID3A ARPC4-TTLL3 ASXL2 ATG3 ATMIN BBIP1 BLTP1 BPTF BRD7 BUB1B C17orf75 CASP1 CASP8 CCAR1 CCDC174 CDK11A CEP152 CEP350 CFAP298 CHD2 CREBBP CRTC2 CWC27 CZIB DCLRE1C DENND4A DHTKD1 DICER1 DNAJC11 DNMBP DNMT1 DPY19L4 EIF2S2 EIF3C EIF5B EP300 EPB41 ERCC6L2 FAM204A FBXW7 FST FUOM GOLGA3 GOLGA8A GOLGA8B GON4L HAUS6 HDAC4 HIVEP2 HMGB2 HNRNPUL1 HOMER1 HSBP1L1 HTATSF1 ICE2 IFT38 ILF3 INCENP ITPRID2 IWS1 KIF21A KIF4A KMT2E KNTC1 LATS2 LCAT LCOR LEO1 LTV1 MBIP MDC1 MEX3C MFAP1 MID1 MRTFB MYCBP2 MYO5A MYO9B NARS1 NBPF10 NBPF20 NCOR2 NFRKB NGDN NR1D2 NR3C1 NRIP1 NUCLEOLIN NVL ODF2 OPHN1 OXSM PARP10 PDZD2 PDZD8 PIK3C2A PKNOX1 PKP4 POGK POLR3GL PPIL3 PPP1R26 PPP1R7 PPP4R1 PRDM1 PRKCI PTCH1 RABEP1 RAD51B RAPGEF1 RBM33 RERE REV3L RIT1 RLF RNF168 RNF214 RREB1 S100A3 SENP5 SETD1A SH2D4A SIK3 SMC1A SNAP23 SPART SPEN STK4 STXBP3 SVIL TCAF1 TCOF1 TECPR1 THRAP3 TLN2 TMC5 TPM2 TRAPPC10 TRIM2 TSC22D2 TULP4 UBE2Q1 UTRN VPS45 VPS8 WDR70 WWC3 ZBED6 ZBTB38 ZC3H11A ZC3H18 ZC3H8 ZFP1 ZFX ZHX3 ZNF525 ZNF646 ZRANB1
Column: thnov09p3526s5.xlsx-Lv-GFP-FMRP-IP_VS_Lv-GFP-IgG-IP-gene_name
Caption: Supplementary table 7  Click here for additional data file

Genes (279): AGO2 AGO4 AHCYL2 ANKRA2 ANKRD27 ANKRD44 APAF1 ARB2A ARFGEF3 ARHGAP21 ARHGEF12 ARHGEF28 ARID3B ARMCX5 ATP5MF-PTCD1 BAZ1A BCOR BLTP1 BLTP3A BLTP3B BRD3 BRMS1L BRPF1 BRWD3 CAMSAP1 CARD11 CCDC107 CCDC82 CCNE2 CDK14 CDKL1 CHAMP1 CIC CIP2A CMTR1 COX18 CPLANE1 CPSF6 CREB3L4 CREBBP CRYBG2 CTR9 CWC27 CYTH3 D2HGDH DCAF13 DDX23 DDX24 DDX51 DEPDC1B DGCR8 DHTKD1 DHX34 DICER1 DMC1 DNA2 DNTTIP2 DTX3L E2F8 EFTUD2 EHBP1 ELAPOR2 ELF1 ELP2 EML1 EMSY EP300 EPB41 EPC1 EPG5 EPHB3 EPRS1 ERBB3 FAABTP FAAP24 FAM111B FAM171A1 FAM81A FAT1 FEM1B FOXP1 FRYL FUBP3 FXN GCA GCNT1 GFAP GFPT1 GIT1 GOLGA3 GPATCH8 GPR157 GRK3 GTF2E1 GULP1 HBEGF HBP1 HECTD4 HERC2 HIVEP2 HKDC1 HNRNPUL1 HOMER1 HPF1 HSD17B11 HSF4 HTD2 HTT IFT81 IK INAFM2 IPO8 ITPR3 KAT6B KDM2B KIAA1217 KIDINS220 KIF3C KMT2E KNL1 KNTC1 LAMTOR3 LATS2 LEO1 LTV1 LYRM7 MALT1 MAP3K4 MAP3K8 MBD5 MCTS2 MDC1 MED13 MITF MLH3 MTCL1 MTERF3 MYO5A MYO5C MYO9B NBPF26 NCBP3 NCOA2 NEDD9 NFU1 NHS NIN NRIP1 NUMA1 PAG1 PDZD2 PDZD8 PEAK1 PFKFB3 PHF20 PHF8 PIAS4 PKD2 PLEKHA6 PLXNB3 POLE POLR2A POLR3F POU2F2 PPP1R7 PRDM1 PRPF39 PTK7 PTPN21 PUS7 RAB11FIP2 RAB28 RAB30 RABEP1 RBBP8 REV3L RFC1 RFX1 RHOBTB1 RHOBTB3 RIBC2 RIC1 RINT1 RNF111 RPAP2 RPL17-C18orf32 RPL36A-HNRNPH2 RTF1 SART1 SCAF11 SCN8A SDAD1 SF3A3 SFSWAP SHCBP1 SIPA1L3 SLC67A2 SMARCA4 SMG6 SNIP1 SNX24 SNX30 SON SPAG9 SPINK7 SPTAN1 SPTY2D1 SRCAP STAG2 STON2 STX18 SUCO SUPV3L1 SVIL SYNJ2BP-COX16 TAF4 TAOK3 TATDN1 TBC1D9 TCHP TERF2 TFDP2 TGFB2 THAP6 THBS1 TLN1 TLN2 TMC5 TMEM18 TMEM67 TNIK TOGARAM1 TOPBP1 TPR TRAPPC10 TRIM35 TRIP10 TRIP11 TSNAX TTC27 TTC3 TUFT1 UBN1 UBR1 UBR3 ULK4 USP25 USP32 USP34 USP46 USP8 USP9X VIPAS39 VIRMA VPS13B WDR48 WDR70 WNK2 WWC3 WWP2 ZBED6 ZC3H11A ZC3H6 ZCCHC2 ZFP1 ZFYVE9 ZMYND11 ZNF142 ZNF160 ZNF227 ZNF253 ZNF516 ZNF585B ZNF653 ZNF678 ZNF777 ZNF821 ZRANB1 ZZZ3
Column: thnov09p3526s5.xlsx-Lv-1727-FMRP-IP_VS_Lv-1727-IgG-gene_id
Caption: Supplementary table 7  Click here for additional data file

Genes (279): AGO2 AGO4 AHCYL2 ANKRA2 ANKRD27 ANKRD44 APAF1 ARB2A ARFGEF3 ARHGAP21 ARHGEF12 ARHGEF28 ARID3B ARMCX5 ATP5MF-PTCD1 BAZ1A BCOR BLTP1 BLTP3A BLTP3B BRD3 BRMS1L BRPF1 BRWD3 CAMSAP1 CARD11 CCDC107 CCDC82 CCNE2 CDK14 CDKL1 CHAMP1 CIC CIP2A CMTR1 COX18 CPLANE1 CPSF6 CREB3L4 CREBBP CRYBG2 CTR9 CWC27 CYTH3 D2HGDH DCAF13 DDX23 DDX24 DDX51 DEPDC1B DGCR8 DHTKD1 DHX34 DICER1 DMC1 DNA2 DNTTIP2 DTX3L E2F8 EFTUD2 EHBP1 ELAPOR2 ELF1 ELP2 EML1 EMSY EP300 EPB41 EPC1 EPG5 EPHB3 EPRS1 ERBB3 FAABTP FAAP24 FAM111B FAM171A1 FAM81A FAT1 FEM1B FOXP1 FRYL FUBP3 FXN GCA GCNT1 GFAP GFPT1 GIT1 GOLGA3 GPATCH8 GPR157 GRK3 GTF2E1 GULP1 HBEGF HBP1 HECTD4 HERC2 HIVEP2 HKDC1 HNRNPUL1 HOMER1 HPF1 HSD17B11 HSF4 HTT IFT81 IK INAFM2 IPO8 ITPR3 KAT6B KDM2B KIAA1217 KIDINS220 KIF3C KMT2E KNL1 KNTC1 LAMTOR3 LATS2 LEO1 LTV1 LYRM7 MALT1 MAP3K4 MAP3K8 MBD5 MCTS2 MDC1 MED13 MITF MLH3 MTCL1 MTERF3 MYO5A MYO5C MYO9B NBPF26 NCBP3 NCOA2 NEDD9 NFU1 NHS NIN NRIP1 NUMA1 PAG1 PDZD2 PDZD8 PEAK1 PFKFB3 PHF20 PHF8 PIAS4 PKD2 PLEKHA6 PLXNB3 POLE POLR2A POLR3F POU2F2 PPP1R7 PRDM1 PRPF39 PTK7 PTPN21 PUS7 RAB11FIP2 RAB28 RAB30 RABEP1 RABL6 RBBP8 REV3L RFC1 RFX1 RHOBTB1 RHOBTB3 RIBC2 RIC1 RINT1 RNF111 RPAP2 RPL17-C18orf32 RPL36A-HNRNPH2 RTF1 SART1 SCAF11 SCN8A SDAD1 SF3A3 SFSWAP SHCBP1 SIPA1L3 SLC67A2 SMARCA4 SMG6 SNIP1 SNX24 SNX30 SON SPAG9 SPINK7 SPTAN1 SPTY2D1 SRCAP STAG2 STON2 STX18 SUCO SUPV3L1 SVIL SYNJ2BP-COX16 TAF4 TAOK3 TATDN1 TBC1D9 TCHP TERF2 TFDP2 TGFB2 THAP6 THBS1 TLN1 TLN2 TMC5 TMEM18 TMEM67 TNIK TOGARAM1 TOPBP1 TPR TRAPPC10 TRIM35 TRIP10 TRIP11 TSNAX TTC27 TTC3 TUFT1 UBN1 UBR1 UBR3 ULK4 USP25 USP32 USP34 USP46 USP8 USP9X VIPAS39 VIRMA VPS13B WDR48 WDR70 WNK2 WWC3 WWP2 ZBED6 ZC3H11A ZC3H6 ZCCHC2 ZFP1 ZFYVE9 ZMYND11 ZNF142 ZNF160 ZNF227 ZNF253 ZNF516 ZNF585B ZNF653 ZNF678 ZNF777 ZNF821 ZRANB1 ZZZ3
Column: thnov09p3526s5.xlsx-Lv-1727-FMRP-IP_VS_Lv-1727-IgG-gene_name
Caption: Supplementary table 7  Click here for additional data file

Genes (409): ACACB ACTR8 AGO2 AGO4 AHCYL2 ANKRA2 ANKRD12 ANKRD18B ANKRD27 ANKRD44 APAF1 APC ARB2A ARFGEF3 ARHGAP21 ARHGAP26 ARHGEF10 ARHGEF12 ARHGEF28 ARID3A ARID3B ARMCX5 ARPC4-TTLL3 ASXL2 ATG3 ATMIN ATP5MF-PTCD1 BAZ1A BBIP1 BCOR BLTP1 BLTP3A BLTP3B BPTF BRD3 BRD7 BRMS1L BRPF1 BRWD3 BUB1B C17orf75 CAMSAP1 CARD11 CASP1 CASP8 CCAR1 CCDC107 CCDC174 CCDC82 CCNE2 CDK11A CDK14 CDKL1 CEP152 CEP350 CFAP298 CHAMP1 CHD2 CIC CIP2A CMTR1 COX18 CPLANE1 CPSF6 CREB3L4 CREBBP CRTC2 CRYBG2 CTR9 CWC27 CYTH3 CZIB D2HGDH DCAF13 DCLRE1C DDX23 DDX24 DDX51 DENND4A DEPDC1B DGCR8 DHTKD1 DHX34 DICER1 DMC1 DNA2 DNAJC11 DNMBP DNMT1 DNTTIP2 DPY19L4 DTX3L E2F8 EFTUD2 EHBP1 EIF2S2 EIF3C EIF5B ELAPOR2 ELF1 ELP2 EML1 EMSY EP300 EPB41 EPC1 EPG5 EPHB3 EPRS1 ERBB3 ERCC6L2 FAABTP FAAP24 FAM111B FAM171A1 FAM204A FAM81A FAT1 FBXW7 FEM1B FOXP1 FRYL FST FUBP3 FUOM FXN GCA GCNT1 GFAP GFPT1 GIT1 GOLGA3 GOLGA8A GOLGA8B GON4L GPATCH8 GPR157 GRK3 GTF2E1 GULP1 HAUS6 HBEGF HBP1 HDAC4 HECTD4 HERC2 HIVEP2 HKDC1 HMGB2 HNRNPUL1 HOMER1 HPF1 HSBP1L1 HSD17B11 HSF4 HTATSF1 HTD2 HTT ICE2 IFT38 IFT81 IK ILF3 INAFM2 INCENP IPO8 ITPR3 ITPRID2 IWS1 KAT6B KDM2B KIAA1217 KIDINS220 KIF21A KIF3C KIF4A KMT2E KNL1 KNTC1 LAMTOR3 LATS2 LCAT LCOR LEO1 LTV1 LYRM7 MALT1 MAP3K21 MAP3K4 MAP3K8 MBD5 MBIP MCTS2 MDC1 MED13 MEX3C MFAP1 MID1 MITF MLH3 MRTFB MTCL1 MTERF3 MYCBP2 MYO5A MYO5C MYO9B NARS1 NBPF10 NBPF20 NBPF26 NCBP3 NCOA2 NCOR2 NEDD9 NFRKB NFU1 NGDN NHS NIN NR1D2 NR3C1 NRIP1 NUCLEOLIN NUMA1 NVL ODF2 OPHN1 OXSM PAG1 PARP10 PDZD2 PDZD8 PEAK1 PFKFB3 PHF20 PHF8 PIAS4 PIK3C2A PKD2 PKNOX1 PKP4 PLEKHA6 PLXNB3 POGK POLE POLR2A POLR3F POLR3GL POU2F2 PPIL3 PPP1R26 PPP1R7 PPP4R1 PRDM1 PRKCI PRPF39 PTCH1 PTK7 PTPN21 PUS7 RAB11FIP2 RAB28 RAB30 RABEP1 RAD51B RAPGEF1 RBBP8 RBM33 RERE REV3L RFC1 RFX1 RHOBTB1 RHOBTB3 RIBC2 RIC1 RINT1 RIT1 RLF RNF111 RNF168 RNF214 RPAP2 RPL17-C18orf32 RPL36A-HNRNPH2 RREB1 RTF1 S100A3 SART1 SCAF11 SCN8A SDAD1 SENP5 SETD1A SF3A3 SFSWAP SH2D4A SHCBP1 SIK3 SIPA1L3 SLC67A2 SMARCA4 SMC1A SMG6 SNAP23 SNIP1 SNX24 SNX30 SON SPAG9 SPART SPEN SPINK7 SPTAN1 SPTY2D1 SRCAP STAG2 STK4 STON2 STX18 STXBP3 SUCO SUPV3L1 SVIL SYNJ2BP-COX16 TAF4 TAOK3 TATDN1 TBC1D9 TCAF1 TCHP TCOF1 TECPR1 TERF2 TFDP2 TGFB2 THAP6 THBS1 THRAP3 TLN1 TLN2 TMC5 TMEM18 TMEM67 TNIK TOGARAM1 TOPBP1 TPM2 TPR TRAPPC10 TRIM2 TRIM35 TRIP10 TRIP11 TSC22D2 TSNAX TTC27 TTC3 TUFT1 TULP4 UBE2Q1 UBN1 UBR1 UBR3 ULK4 USP25 USP32 USP34 USP46 USP8 USP9X UTRN VIPAS39 VIRMA VPS13B VPS45 VPS8 WDR48 WDR70 WNK2 WWC3 WWP2 ZBED6 ZBTB38 ZC3H11A ZC3H18 ZC3H6 ZC3H8 ZCCHC2 ZFP1 ZFX ZFYVE9 ZHX3 ZMYND11 ZNF142 ZNF160 ZNF227 ZNF253 ZNF516 ZNF525 ZNF585B ZNF646 ZNF653 ZNF678 ZNF777 ZNF821 ZRANB1 ZZZ3
Column: thnov09p3526s5.xlsx-FMRP-IP-sup_table_7-RIP-target_genes_of_FMRP
Caption: Supplementary table 7  Click here for additional data file

Genes (408): ACACB ACTR8 AGO2 AGO4 AHCYL2 ANKRA2 ANKRD12 ANKRD18B ANKRD27 ANKRD44 APAF1 APC ARB2A ARFGEF3 ARHGAP21 ARHGAP26 ARHGEF10 ARHGEF12 ARHGEF28 ARID3A ARID3B ARMCX5 ARPC4-TTLL3 ASXL2 ATG3 ATMIN ATP5MF-PTCD1 BAZ1A BBIP1 BCOR BLTP1 BLTP3A BLTP3B BPTF BRD3 BRD7 BRMS1L BRPF1 BRWD3 BUB1B C17orf75 CAMSAP1 CARD11 CASP1 CASP8 CCAR1 CCDC107 CCDC174 CCDC82 CCNE2 CDK11A CDK14 CDKL1 CEP152 CEP350 CFAP298 CHAMP1 CHD2 CIC CIP2A CMTR1 COX18 CPLANE1 CPSF6 CREB3L4 CREBBP CRTC2 CRYBG2 CTR9 CWC27 CYTH3 CZIB D2HGDH DCAF13 DCLRE1C DDX23 DDX24 DDX51 DENND4A DEPDC1B DGCR8 DHTKD1 DHX34 DICER1 DMC1 DNA2 DNAJC11 DNMBP DNMT1 DNTTIP2 DPY19L4 DTX3L E2F8 EFTUD2 EHBP1 EIF2S2 EIF3C EIF5B ELAPOR2 ELF1 ELP2 EML1 EMSY EP300 EPB41 EPC1 EPG5 EPHB3 EPRS1 ERBB3 ERCC6L2 FAABTP FAAP24 FAM111B FAM171A1 FAM204A FAM81A FAT1 FBXW7 FEM1B FOXP1 FRYL FST FUBP3 FUOM FXN GCA GCNT1 GFAP GFPT1 GIT1 GOLGA3 GOLGA8A GOLGA8B GON4L GPATCH8 GPR157 GRK3 GTF2E1 GULP1 HAUS6 HBEGF HBP1 HDAC4 HECTD4 HERC2 HIVEP2 HKDC1 HMGB2 HNRNPUL1 HOMER1 HPF1 HSBP1L1 HSD17B11 HSF4 HTATSF1 HTT ICE2 IFT38 IFT81 IK ILF3 INAFM2 INCENP IPO8 ITPR3 ITPRID2 IWS1 KAT6B KDM2B KIAA1217 KIDINS220 KIF21A KIF3C KIF4A KMT2E KNL1 KNTC1 LAMTOR3 LATS2 LCAT LCOR LEO1 LTV1 LYRM7 MALT1 MAP3K4 MAP3K8 MBD5 MBIP MCTS2 MDC1 MED13 MEX3C MFAP1 MID1 MITF MLH3 MRTFB MTCL1 MTERF3 MYCBP2 MYO5A MYO5C MYO9B NARS1 NBPF10 NBPF20 NBPF26 NCBP3 NCOA2 NCOR2 NEDD9 NFRKB NFU1 NGDN NHS NIN NR1D2 NR3C1 NRIP1 NUCLEOLIN NUMA1 NVL ODF2 OPHN1 OXSM PAG1 PARP10 PDZD2 PDZD8 PEAK1 PFKFB3 PHF20 PHF8 PIAS4 PIK3C2A PKD2 PKNOX1 PKP4 PLEKHA6 PLXNB3 POGK POLE POLR2A POLR3F POLR3GL POU2F2 PPIL3 PPP1R26 PPP1R7 PPP4R1 PRDM1 PRKCI PRPF39 PTCH1 PTK7 PTPN21 PUS7 RAB11FIP2 RAB28 RAB30 RABEP1 RABL6 RAD51B RAPGEF1 RBBP8 RBM33 RERE REV3L RFC1 RFX1 RHOBTB1 RHOBTB3 RIBC2 RIC1 RINT1 RIT1 RLF RNF111 RNF168 RNF214 RPAP2 RPL17-C18orf32 RPL36A-HNRNPH2 RREB1 RTF1 S100A3 SART1 SCAF11 SCN8A SDAD1 SENP5 SETD1A SF3A3 SFSWAP SH2D4A SHCBP1 SIK3 SIPA1L3 SLC67A2 SMARCA4 SMC1A SMG6 SNAP23 SNIP1 SNX24 SNX30 SON SPAG9 SPART SPEN SPINK7 SPTAN1 SPTY2D1 SRCAP STAG2 STK4 STON2 STX18 STXBP3 SUCO SUPV3L1 SVIL SYNJ2BP-COX16 TAF4 TAOK3 TATDN1 TBC1D9 TCAF1 TCHP TCOF1 TECPR1 TERF2 TFDP2 TGFB2 THAP6 THBS1 THRAP3 TLN1 TLN2 TMC5 TMEM18 TMEM67 TNIK TOGARAM1 TOPBP1 TPM2 TPR TRAPPC10 TRIM2 TRIM35 TRIP10 TRIP11 TSC22D2 TSNAX TTC27 TTC3 TUFT1 TULP4 UBE2Q1 UBN1 UBR1 UBR3 ULK4 USP25 USP32 USP34 USP46 USP8 USP9X UTRN VIPAS39 VIRMA VPS13B VPS45 VPS8 WDR48 WDR70 WNK2 WWC3 WWP2 ZBED6 ZBTB38 ZC3H11A ZC3H18 ZC3H6 ZC3H8 ZCCHC2 ZFP1 ZFX ZFYVE9 ZHX3 ZMYND11 ZNF142 ZNF160 ZNF227 ZNF253 ZNF516 ZNF525 ZNF585B ZNF646 ZNF653 ZNF678 ZNF777 ZNF821 ZRANB1 ZZZ3
Column: thnov09p3526s5.xlsx-FMRP-IP-Unnamed_1
Caption: Supplementary table 7  Click here for additional data file

Genes (1798): A1CF A2M AAK1 AASDH AASS ABAT ABCA1 ABCA13 ABCA4 ABCA6 ABCA9 ABCB1 ABCB11 ABCB4 ABCB5 ABCC2 ABCC3 ABCC6 ABCC9 ABCD3 ABCE1 ABCG2 ABCG5 ABHD18 ABHD2 ABHD3 ABI1 ACAA1 ACACA ACACB ACAD10 ACAP1 ACBD3 ACBD5 ACER3 ACIN1 ACMSD ACOT12 ACOT9 ACOX1 ACOX2 ACSL1 ACSL3 ACSL5 ACSM2B ACSM3 ACSM5 ACSS2 ACSS3 ACTR3C ACTR5 ACVR1B ADA2 ADAM10 ADAM19 ADAM22 ADAMTS17 ADAMTS9 ADAMTSL3 ADAP2 ADAT1 ADCY10 ADGRA3 ADGRF5 ADGRG6 ADGRL2 ADGRV1 ADH1B ADH4 ADH6 ADHFE1 AFF1 AFF4 AFM AGAP9 AGBL3 AGFG2 AGGF1 AGL AGMO AGO3 AGO4 AGPS AGTPBP1 AGXT2 AHCYL1 AHI1 AHR AKAP10 AKAP11 AKAP13 AKAP9 AKR1C1 AKR1D1 ALAS1 ALB ALDH1A1 ALDH1L1 ALDH2 ALDH3A2 ALDH6A1 ALDH7A1 ALG5 ALKBH3 AMDHD1 ANAPC4 ANGPTL4 ANK3 ANKFY1 ANKH ANKIB1 ANKMY2 ANKRD11 ANKRD12 ANKRD17 ANKRD26 ANKRD30A ANKRD36B ANKRD42 ANKRD44 ANKS1A ANO1 ANO6 ANPEP ANTXR2 ANXA4 AOX1 AP2B1 AP2S1 AP3B1 AP3S2 AP4E1 APAF1 APBB1IP APBB2 APLF APLP2 APOA2 APOB APOH AQP9 AQR AR ARAP2 ARCN1 ARFIP1 ARHGAP10 ARHGAP12 ARHGAP15 ARHGAP24 ARHGAP25 ARHGAP26 ARHGAP29 ARHGAP42 ARHGEF10L ARHGEF26 ARHGEF28 ARHGEF37 ARID2 ARID4A ARID4B ARNT ARPC1A ARPC4 ARSB ARSK ASAP1 ASAP2 ASAP3 ASCC3 ASGR2 ASH1L ASH2L ASL ASPG ASPH ASS1 ATAD2 ATAD2B ATF2 ATF6 ATF7IP ATF7IP2 ATG16L1 ATG16L2 ATG2B ATG7 ATM ATP11A ATP11B ATP13A3 ATP2B1 ATP2C1 ATP5MJ ATP6V0A1 ATP7B ATP8B1 ATP8B4 ATP9A ATPAF1 ATR ATRN ATRNL1 ATXN2 AZIN1 B2M B4GALT1 BAG4 BAZ1A BAZ1B BAZ2B BBX BCAS3 BCL6 BCO2 BCOR BCORL1 BDH1 BEND7 BICC1 BIRC6 BIVM-ERCC5 BLNK BLTP1 BMPR2 BNIP2 BPTF BTAF1 BTN2A2 BTRC C11orf65 C12orf42 C1R C1RL C20orf96 C2CD2 C3 C4BPA C5 C6 C7 C8A C8B C8orf44-SGK3 C9 CA5A CA5B CABIN1 CACNB2 CACUL1 CALCOCO2 CALD1 CAMK2B CAMSAP2 CAPN7 CAPRIN2 CAPZA2 CARD8 CARF CASKIN2 CASP2 CAST CAT CATSPERB CBLB CBR4 CBX7 CC2D2B CCAR1 CCDC142 CCDC158 CCDC18 CCDC191 CCDC25 CCDC38 CCDC39 CCDC57 CCDC66 CCDC68 CCDC7 CCDC73 CCDC88A CCDC88C CCDC9 CCNL1 CCT3 CCT5 CD101 CD163 CD2AP CD302 CD46 CDC14A CDC14B CDC16 CDC27 CDC40 CDC42BPA CDC42SE2 CDC5L CDH1 CDH19 CDH2 CDHR5 CDK11A CDK11B CDK5RAP2 CDK7 CDKL3 CEACAM1 CEMIP2 CENPE CEP128 CEP135 CEP192 CEP290 CEP295 CEP44 CEP63 CEP70 CEP85L CEP89 CEP95 CEPT1 CERS3 CERS6 CES1 CFAP161 CFAP44 CFAP69 CFAP70 CFH CFHR1 CFHR3 CFHR4 CFI CFTR CGN CGNL1 CHAF1A CHD1 CHD2 CHD4 CHD9 CHEK1 CHKA CIRBP CLCN4 CLEC1A CLEC4C CLEC4F CLIP1 CLK3 CLK4 CLMN CLOCK CLTC CLUH CLYBL CMAS CMC2 CNGA1 CNOT1 CNOT2 CNTLN CNTRL COBLL1 COG5 COL14A1 COL1A1 COL21A1 COL3A1 COMMD3-BMI1 COPA COPB2 COQ6 COX15 CP CPB2 CPEB3 CPLANE1 CPM CPNE8 CPO CPQ CPS1 CPSF3 CPT1A CPVL CR1 CREB3L3 CREBBP CRELD1 CROT CRY1 CRYL1 CRYZL1 CSDE1 CSF2RA CSGALNACT2 CSNK2A2 CSPP1 CTCF CTNNA3 CTR9 CTSS CTTN CUBN CUL4A CUX2 CWC22 CWF19L1 CWF19L2 CYB5A CYFIP2 CYLD CYP2C18 CYP2C19 CYP2C8 CYP2C9 CYP2J2 CYP39A1 CYP3A4 CYP3A5 CYP3A7-CYP3A51P CYP4F11 CYRIB DAO DAPK1 DBT DCAF1 DCAF6 DCAKD DCDC1 DCDC2 DCLK2 DCN DDI2 DDX1 DDX23 DDX27 DDX3X DDX46 DDX5 DDX60 DDX60L DEK DENND1A DENND1B DENND2C DENND4A DEPDC5 DEPDC7 DGLUCY DHCR24 DHRS3 DHTKD1 DHX8 DIAPH1 DIAPH2 DIAPH3 DICER1 DIP2B DLAT DLD DLG1 DMD DMGDH DMTF1 DMXL1 DMXL2 DNA2 DNAH14 DNAH5 DNAH6 DNAJA3 DNAJB11 DNAJC10 DNAJC12 DNAJC13 DNAJC2 DNAJC21 DNAJC8 DNHD1 DNM2 DNMT1 DOCK10 DOCK11 DOCK2 DOCK4 DOCK5 DOCK7 DOCK8 DONSON DOP1A DPF2 DPY19L3 DPYS DSG2 DSP DST DTHD1 DTX2 DYNC1H1 DYNC1I2 DYNC2I1 DYSF ECM2 EDEM1 EDEM3 EEA1 EEIG2 EFCAB13 EFEMP1 EFNA1 EGFR EHBP1 EI24 EIF1AX EIF3A EIF3I EIF4A2 EIF4B EIF5B ELF1 ELK4 ELMO1 ELMOD3 EMB EML4 EMSY ENOSF1 ENOX2 ENPEP ENPP1 ENPP2 ENPP3 ENTPD5 EP300 EPB41 EPB41L2 EPB41L3 EPB41L4B EPB41L5 EPG5 EPHX2 EPRS1 EPS15 EPS8 EPS8L2 EPSTI1 ERBB3 ERC1 ERCC6L2 ERGIC2 ERICH6 ERLEC1 ERMP1 ESF1 ESR1 ESYT2 ETFDH ETNPPL EVI5 EVL EWSR1 EXOC2 EXOC6 EXOC6B EXOSC10 EXPH5 EXTL3 EYA3 F11 F13A1 F2 F5 F9 FAH FAM114A1 FAM114A2 FAM120A FAM13B FAM13C FAM149A FAM20A FARP1 FARP2 FARSB FASTKD1 FAT4 FBP1 FBXL20 FBXL5 FBXW7 FCHO2 FER FERMT2 FES FETUB FGA FGB FGD4 FGFR2 FGG FGGY FGL1 FHIP1A FHOD3 FILIP1 FIP1L1 FKBP5 FLACC1 FLCN FLNA FLNB FLT3 FLVCR2 FMO2 FMO3 FMO5 FMR1 FN1 FN3K FNBP4 FNDC3B FNTA FOXN3 FREM1 FREM2 FRRS1 FRY FURIN FYB2 G3BP1 G6PC1 GABPA GALM GAREM1 GARNL3 GAS2 GASK1A GATM GBA3 GBE1 GBP7 GC GCA GCC2 GCDH GCFC2 GCKR GCLC GDA GEMIN5 GGA2 GGNBP2 GHR GIGYF2 GIPC2 GK GK5 GKAP1 GLDC GLE1 GLG1 GLRX3 GLS GLS2 GLT1D1 GLT8D1 GLUD1 GLYATL1 GNA14 GOLGA1 GOLGA3 GOLGA4 GOLGA5 GOLGA8B GON4L GORASP2 GOT1 GPAM GPATCH3 GPATCH8 GPBP1L1 GPC3 GPHN GPLD1 GPN3 GPNMB GPR155 GRAMD1C GRAMD2B GRB10 GRHL2 GRHPR GRK5 GRTP1 GSAP GSPT1 GTF2H1 GTF2H2 GTF2I GTF3A GYS1 GYS2 HABP2 HADHB HAL HAO1 HAO2 HAUS4 HBP1 HCK HCLS1 HDAC6 HDAC9 HDGF HDLBP HEATR3 HEATR5A HEATR5B HECTD1 HELLS HELQ HELZ HERC1 HERC4 HERC5 HGD HGF HGS HGSNAT HHIP HIGD1C HIP1 HK1 HKDC1 HMBOX1 HMCES HMCN1 HMGCL HMGCS2 HMGXB3 HNF4A HNF4G HNRNPA2B1 HNRNPAB HNRNPH1 HNRNPH3 HNRNPL HOMER2 HOOK1 HOOK3 HORMAD1 HP HPD HPS5 HRG HSD17B4 HSD17B6 HSDL2 HSP90B1 HSPA4L HTT HUNK HUWE1 HYDIN IBTK ICE1 ICE2 IDE IDS IFNG IFRD1 IFT140 IFT172 IFT43 IFT54 IFT74 IFT81 IFT88 IGFBP7 IGSF9 IKZF1 IL13RA1 IL17RB IL1R1 IL1RAP IL1RAPL2 IL22RA1 IL27 IL6R IL6ST ILF2 ILRUN IMPG2 INO80 INPP4A INPP5A INPP5D INTS13 INTS6 INTS7 INTS8 INVS IPCEF1 IPO7 IPO8 IQCB1 IQGAP1 IQGAP2 IRAG1 IRAG2 IREB2 ITCH ITFG1 ITGA1 ITGA2 ITGA4 ITGA6 ITGA8 ITGA9 ITGAD ITGB2 ITGB5 ITIH1 ITIH2 ITIH3 ITIH4 ITK ITPR1 ITPR2 ITPRID2 ITSN2 IVNS1ABP IYD JAK1 JAK2 JKAMP JMJD1C KALRN KANK1 KAT2B KATNAL1 KATNAL2 KCNJ3 KCNT2 KCTD3 KDM2A KDM4C KDM5A KDM6A KDM7A KIAA0319L KIAA0586 KIAA0753 KIAA1217 KIAA1755 KIDINS220 KIF13A KIF13B KIF14 KIF16B KIF21A KIF27 KIF2C KIF3B KIF5B KIF9 KLHDC2 KLHL2 KLHL5 KLRK1 KMO KMT2A KMT2C KMT2E KNG1 KNTC1 KPNB1 KRIT1 KTN1 L3MBTL3 L3MBTL4 LAMA2 LAMP2 LAP3 LARP1B LARP4 LARP7 LARS1 LAS1L LAX1 LBP LCA5 LCMT1 LCOR LCP1 LCP2 LGR4 LGSN LIFR LIG3 LIN54 LIPC LIPG LMBRD1 LMO7 LNX1 LONP2 LPA LPCAT2 LPGAT1 LPIN3 LRBA LRP1 LRPPRC LRRC2 LRRC28 LRRC59 LRRFIP2 LRRK2 LSG1 LSR LTBP3 LTN1 LUC7L LUC7L2 LYPLAL1 LYST MACF1 MADD MAGI1 MAGI3 MAGT1 MAK16 MAN2A1 MANBA MAOA MAOB MAP2K1 MAP2K5 MAP3K1 MAP3K13 MAP3K3 MAP3K5 MAP3K7CL MAP4K3 MAP7 MAPKAP1 MARK4 MASP1 MASP2 MAT1A MATR3 MBIP MBNL1 MCM6 MCM8 MCM9 MCMDC2 MCTP1 MCTP2 MDM4 MDN1 MEAF6 MED1 MED13 MED14 MERTK MET METAP2 MFAP1 MFN1 MFSD1 MGAM MIA2 MICAL3 MIDEAS MIS18BP1 MKI67 MLH1 MLIP MLLT10 MOCOS MOCS1 MOGAT1 MON2 MORC2 MORC3 MOSPD2 MPDZ MPHOSPH9 MRC1 MRE11 MROH7 MRPS10 MRTFB MS4A6A MSMO1 MSN MTA3 MTHFD1 MTIF2 MTMR10 MTO1 MTR MTRFR MTRR MTSS1 MTTP MTUS1 MTX2 MX1 MYCBP2 MYH10 MYO16 MYO18A MYO1B MYO1E MYO1F MYO3A MYO5C MYO7A MYOM1 MYSM1 NAAA NADK2 NALCN NAMPT NAT10 NBAS NBEAL1 NBN NBPF9 NCBP1 NCOA2 NCOA6 NCOR1 NCOR2 NDRG1 NDUFA10 NDUFAF7 NDUFS1 NEB NEDD4 NEK1 NEK4 NEK7 NEMF NF1 NFASC NFATC2 NFIA NFIB NFU1 NFX1 NFXL1 NFYC NGLY1 NHSL1 NID1 NIN NIPBL NKTR NLN NLRC4 NLRP1 NMD3 NMI NNT NOC3L NOD1 NOL9 NOP58 NOS1AP NOSTRIN NPAT NPC1L1 NPEPPS NPL NPM1 NR1H4 NR1I3 NR2C1 NR3C2 NR4A1 NR4A2 NR5A2 NRDC NRP1 NSD1 NSFL1C NSUN6 NSUN7 NT5DC3 NUCKS1 NUCLEOLIN NUDCD1 NUFIP1 NUP107 NUP155 NUP160 NUP214 NUP37 NUP88 NVL OASL OBSCN OCLN OGA OPA1 OPTN ORC2 ORM1 OSBPL1A OSMR OTC OTUB1 OTUD4 OXR1 P4HA1 PABPC1 PACSIN2 PAFAH2 PAH PAK2 PALM2AKAP2 PAOX PAPSS1 PAPSS2 PARD3 PARD3B PARG PARP14 PARP4 PARP6 PARP8 PARP9 PATJ PAX5 PBLD PBRM1 PCBP2 PCCA PCCB PCK1 PCM1 PCNX1 PCSK6 PDCD11 PDCD4 PDCD6IP PDE10A PDE11A PDE3A PDE4B PDE4DIP PDE5A PDE7B PDE8A PDGFRA PDK3 PDK4 PDLIM5 PDPK1 PDS5B PDSS2 PDXDC1 PEAK1 PER3 PEX11A PFKFB1 PGGT1B PGM1 PHACTR2 PHACTR4 PHAX PHC3 PHEX PHF21A PHIP PHKA2 PHLDB2 PHLPP1 PHTF2 PHYKPL PICALM PIEZO2 PIGB PIGN PIK3AP1 PIK3C2A PIK3C2G PIK3CB PIK3R1 PIP4K2A PITPNC1 PKD1L3 PKHD1 PKN1 PLA2G4A PLA2R1 PLCG2 PLD1 PLEKHA5 PLEKHH2 PLG PLS3 PLSCR1 PLXNC1 PMS2 PNPLA3 POM121 PON1 PPARA PPARGC1A PPFIBP1 PPFIBP2 PPIG PPIP5K1 PPM1D PPP1R13B PPP1R21 PPP1R26 PPP2R1B PPP2R5A PPP3CB PPP4R1 PPP6R3 PREPL PREX2 PRKAB2 PRKAG2 PRKCE PRKCI PRKCQ PRKCZ PRKD3 PRKDC PRKG1 PRMT9 PROS1 PROSER1 PRP4K PRPF18 PRPF3 PRPF39 PRPF40A PRPF8 PRPSAP2 PRRC2C PRXL2C PSD3 PSD4 PSTPIP2 PTBP2 PTCD3 PTGR1 PTPN2 PTPN21 PTPN22 PTPN3 PTPN9 PTPRB PTPRC PTPRG PTPRJ PTPRM PTS PUM1 PUM3 PUS7 PXDNL PYGL PZP QRICH1 QTMAN R3HDM1 R3HDM2 RAB28 RAB3GAP1 RAB5B RABGAP1 RAD17 RAD50 RAD9B RALGAPA1 RALGAPA2 RALGAPB RALGPS2 RANBP9 RAP1A RAPGEF4 RAPGEF5 RAPH1 RASA2 RASA4B RASGEF1B RB1 RB1CC1 RBBP4 RBCK1 RBKS RBL1 RBM25 RBM26 RBM27 RBM28 RBM33 RBM46 RBM6 RBMS3 RBP4 RC3H1 RCAN2 RCSD1 RDX RECK REL RELN REPS2 RETSAT REV1 REXO4 RGL1 RGN RGS7BP RHPN2 RICTOR RIDA RIF1 RIOK3 RIPK1 RMDN2 RMND5A RNF130 RNF149 RNF216 RNF38 ROCK1 RORA RPF2 RPGR RPH3AL RPL24 RPL27 RPL7L1 RPN2 RPRD2 RPS6KA1 RPS6KA3 RPS6KA5 RREB1 RRN3 RSF1 RTF1 RTTN RUBCN RUFY1 SAMD10 SAMHD1 SAXO6 SBNO1 SCAF11 SCAF4 SCAPER SCG5 SCLT1 SCML1 SCP2 SCYL2 SDCCAG8 SDS SEC11C SEC14L2 SEC16A SEC16B SEC22B SEC23A SEC23IP SEC24A SEC24B SEC31A SEC62 SEL1L3 SELENOP SEMA3D SEMA4D SENP3 SENP6 SERINC1 SERINC5 SERPINA1 SERPINA4 SERPINC1 SERPIND1 SERPINF1 SESTD1 SETD2 SETD5 SETX SF1 SF3B3 SFMBT1 SFSWAP SGMS2 SGPL1 SH3D19 SH3KBP1 SH3RF2 SHANK2 SHPRH SHTN1 SIDT2 SIK3 SIPA1L3 SKAP2 SLC10A1 SLC10A7 SLC12A2 SLC12A7 SLC12A8 SLC13A3 SLC13A5 SLC15A1 SLC17A1 SLC17A2 SLC17A8 SLC22A10 SLC22A14 SLC22A25 SLC22A3 SLC22A7 SLC23A2 SLC25A13 SLC25A30 SLC25A47 SLC26A7 SLC2A2 SLC2A9 SLC35D2 SLC38A3 SLC38A4 SLC39A14 SLC44A1 SLC47A1 SLC4A4 SLC5A9 SLC9A8 SLC9D1 SLCO1B1 SLCO1B3 SLCO2B1 SLF2 SLK SLMAP SLTM SMAD2 SMAD9 SMARCA1 SMARCA5 SMARCC1 SMARCC2 SMC1A SMC3 SMC4 SMC5 SMC6 SMCHD1 SMG1 SMG5 SMG6 SMG7 SMIM14 SMOC1 SMPDL3A SMS SNAP23 SNAPC3 SNCAIP SNRNP48 SNX1 SNX14 SNX6 SOAT1 SORBS1 SORBS2 SORCS1 SORL1 SOS2 SOX5 SOX6 SP100 SP110 SPAG1 SPAG16 SPATA13 SPATA6L SPATS1 SPATS2L SPECC1L SPEN SPG11 SPIDR SPPL2B SPRED2 SPTAN1 SPTBN1 SRP54 SRP72 SRPRB SRSF5 SRSF7 SSX2IP ST3GAL1 STAB2 STAG1 STAG2 STAM2 STARD3 STAT1 STAT3 STAT4 STAT5A STAU1 STAU2 STK10 STK24 STK31 STK38L STK4 STPG1 STPG2 STRADA STRAP STRN3 STX12 STYX SUCLG2 SUGCT SULT1A1 SULT2A1 SUN1 SUPT20H SUPV3L1 SVEP1 SWT1 SYK SYNE1 SYNE2 SYNRG SYTL4 SYTL5 TACC1 TADA2A TAF15 TAF2 TAF4B TANGO6 TAOK3 TASP1 TBC1D1 TBC1D14 TBC1D19 TBC1D22B TBC1D32 TBC1D8B TBK1 TC2N TCEA3 TCF12 TCF7L2 TCOF1 TCP11L1 TDO2 TDRD10 TECPR1 TECTA TENT2 TENT4B TEP1 TESC TESK2 TESMIN TET1 TET2 TF TFIP11 TFPI TGFBR3 TGS1 THAP9 THEMIS THOC2 THOC5 THRB THSD4 THUMPD3 TIAM1 TIGAR TIPIN TJP1 TJP2 TJP3 TK2 TLK1 TLN1 TLR3 TM9SF3 TMCC1 TMEM131 TMEM131L TMEM168 TMEM176B TMEM184B TMEM236 TMF1 TMPRSS2 TNIK TNIP1 TNKS TNS1 TNS2 TOM1L1 TOMM70 TOP2B TOPBP1 TOR1AIP1 TPK1 TPP2 TPR TPRG1 TRA2A TRIM24 TRIM37 TRIO TRIP12 TRMT1 TRMT10A TRMT11 TRMT1L TRPV4 TRRAP TSC1 TSC2 TSTD2 TTBK2 TTC13 TTC19 TTC21B TTC23 TTC38 TTC39B TTC6 TTC7B TTI2 TTLL4 TTLL5 TUBD1 TUBGCP3 TUT4 TUT7 TXNL1 TXNRD3 TYW1 U2SURP UBA6 UBAP2 UBASH3A UBE4A UBN2 UBOX5 UBQLN1 UBR1 UBR2 UBR3 UBR4 UBR7 UBXN8 UCHL5 UCK1 UGGT1 UGGT2 UGP2 UGT2B17 UHRF2 UIMC1 UNC13B UPB1 UPF3B URB1 UROD USF1 USO1 USP14 USP15 USP28 USP34 USP37 USP39 USP40 USP47 USP48 USP6 USP9X USP9Y USPL1 UTP6 UTRN UTS2 UTY VAV3 VCAM1 VCL VCP VEZT VIL1 VPS13A VPS13B VPS13C VPS35L VPS37A VPS41 VPS4B VPS50 VPS8 VRK2 VWA8 WASHC2C WASHC4 WBP4 WDFY3 WDFY4 WDR3 WDR41 WDR44 WDR47 WDR59 WDR72 WWC2 WWOX WWP1 XPO1 XRCC5 XRN1 YARS1 YEATS2 YIPF1 YME1L1 YTHDC1 ZBTB16 ZBTB20 ZBTB40 ZC3H11A ZC3H13 ZC3H14 ZC3H4 ZC3H7A ZCCHC2 ZCWPW1 ZDHHC17 ZDHHC5 ZEB1 ZFC3H1 ZFHX4 ZFPM2 ZFR ZMYM1 ZMYM4 ZMYM6 ZMYND11 ZMYND8 ZNF143 ZNF160 ZNF236 ZNF277 ZNF280C ZNF280D ZNF410 ZNF470 ZNF566 ZNF577 ZNF587 ZNF608 ZNF618 ZNF638 ZNF644 ZNF727 ZNF789 ZNG1F ZNRF3 ZRANB3 ZSWIM8 ZYG11B ZZZ3
Column: thnov09p3526s3.xlsx-total_normal_circRNA_rpm_format-Unnamed_1
Caption: Supplementary table 2  Click here for additional data file

Genes (146): ABHD3 ACIN1 ANAPC15 ANKRD18B AOPEP ARHGAP21 ATP5F1E ATP5ME ATP5PD BCCIP BCLAF1 C11orf58 C11orf98 C19orf53 CALM1 CCAR1 CCDC12 CCDC59 CHML CHMP4A COX20 CWC15 DDA1 DKK1 DNAJB1 DNAJC17 DUSP16 EAPP EIF3J EIF5 FBXO9 FXYD5 GOLGA8B GPS2 GTF2A2 GTF3C6 H1-2 H1-4 H2AC11 H2AC12 H2AC15 H2AC17 H2AC7 H2AC8 H2BC11 H2BC13 H2BC17 H2BC18 H2BC21 H2BC4 H2BC5 H2BC7 H2BC8 H3C12 H4C14 HMGB1 HMGN2 HNRNPDL HNRNPH1 ID3 IFI27 IFI44 IFI6 IFIT1 IFIT2 IFIT3 IFITM1 KIAA1143 KRT8 LSM3 LXN MAGOH MAT2A MAX MBNL3 METAP2 MPHOSPH6 MT1E MYPN NDUFA12 NEDD8 NEMF NIFK NOL12 NOL8 NOP2 NOP56 NUCKS1 OAS1 OAS3 OGT PARP14 PARP9 PDCD5 PDE2A PEG10 PFDN4 PLK2 POLR2F POLR2J PPP1R10 PPP4R1 PSME1 PTMA PTMS PYM1 RBM5 RBM8A RPL17 RPL23A SAMD9 SARNP SCARA3 SEM1 SF3B6 SFPQ SLIRP SNRPD1 SNRPD2 SNURF SPATS2L SPOUT1 SRP14 SRRM1 SRSF1 SRSF10 SRSF11 SRSF2 SRSF3 SRSF7 SSR1 TBCA TMCO1 TMEM165 TOMM5 TRA2B TROAP TRPM7 UBB UQCRQ WSB1 ZC3HAV1 ZCRB1 ZHX3 ZNF207 ZNFX1
Column: thnov09p3526s6.xls-Lv-1727-FMRP-IP_VS_Si-1727-FMRP-sup_table_8-Lv-1727-FMRP-IP_VS_Si-1727-FMRP
Caption: Supplementary table 8  Click here for additional data file

Genes (144): ABHD3 ACIN1 ANAPC15 ANKRD18B ANXA8 AOPEP ARHGAP21 ATP5F1E ATP5ME ATP5PD BCCIP BCLAF1 C11orf58 C11orf98 C19orf53 CALM1 CCAR1 CCDC12 CCDC59 CHML CHMP4A COX20 CWC15 DDA1 DKK1 DNAJB1 DNAJC17 DUSP16 EAPP EIF3J EIF5 FBXO9 FXYD5 GOLGA8B GPS2 GTF2A2 GTF3C6 H1-2 H1-4 H2AC11 H2AC12 H2AC15 H2AC17 H2AC19 H2AC7 H2AC8 H2BC11 H2BC13 H2BC17 H2BC18 H2BC21 H2BC5 H3C12 H4C14 HMGB1 HMGN2 HNRNPDL HNRNPH1 ID3 IFI27 IFI44 IFI6 IFIT1 IFIT2 IFIT3 IFITM1 KIAA1143 KRT8 LSM3 LXN MAGOH MAT2A MAX MBNL3 METAP2 MPHOSPH6 MT1E MYPN NDUFA12 NEDD8 NEMF NIFK NOL12 NOL8 NOP2 NOP56 NUCKS1 OAS1 OAS3 OGT PARP14 PARP9 PDCD5 PDE2A PEG10 PFDN4 PLK2 POLR2F POLR2J PPP1R10 PPP4R1 PSME1 PTMA PTMS PYM1 RBM5 RBM8A RPL17 RPL23A SAMD9 SARNP SCARA3 SF3B6 SFPQ SLIRP SNRPD1 SNRPD2 SNURF SPATS2L SPOUT1 SRP14 SRRM1 SRSF1 SRSF10 SRSF11 SRSF2 SRSF3 SRSF7 SSR1 TBCA TMCO1 TMEM165 TOMM5 TRA2B TROAP TRPM7 UBB UQCRQ WSB1 ZC3HAV1 ZCRB1 ZHX3 ZNF207 ZNFX1
Column: thnov09p3526s6.xls-Lv-1727-FMRP-IP_VS_Si-1727-FMRP-Unnamed_1
Caption: Supplementary table 8  Click here for additional data file

Paper: PMC6587157
